Paper: PMC12809628
Source: Rummagene, which extracts columns of genes from supplementary tables. Genes are given as human symbols even where the study used another organism, and not in the table's order.

Column: ARDP-359-e70183.nxml-Table_1-SLC5_subtype
Genes (7): SLC5A6, SLC5A2, SLC5A7, SLC5A4, SLC5A5, SLC5A11, SLC5A1
